Paper: PMC10889809
Source: Rummagene, which extracts columns of genes from supplementary tables. Genes are given as human symbols even where the study used another organism, and not in the table's order.

Column: insects-15-00134.nxml-Table_2-Gene
Genes (12): MT-ATP6, MT-CO3, MT-ND1, MT-ND6, MT-ND4L, MT-CO1, MT-ND4, MT-CO2, MT-ND5, MT-ND2, MT-ATP8, MT-ND3
